Paper: PMC7678187
Gene lists read by software from the paper's tables and supplementary files (Rummagene). Names were converted to human gene symbols, whatever the organism studied; row order is not kept.

Column: 12967_2020_2613_MOESM6_ESM.xlsx-Sheet2-Additional_file_6_Genes_differentially_expressed_between_Sensitive_S_and_resistant_R_AsPCs_1_5_fold_p_0_05
Caption: which displayed sensitivity or resistance to both PARPis, were selected for microarray analysis. Thus, **6**  Additional file 6. Genes, differentially expressed between Sensitive (S) and resistant (R) AsPCs (≥ 1.5 fold, p ≤ 0.05). Table presenting the subset of differentially expressed genes that were selected by initial filtering on confidence at p-value ≤ 0.05, followed by filtering of expression level (≥ 1.5 fold). Using these selection criteria, the table lists 240 upregulated genes and 583 downregulated genes in the PARPis-sensitive AsPCs, as compared to the PARPis-resistant AsPCs
Genes (616): PDE5A, CNRIP1, GPR84, ST3GAL2, MLLT11, BTN2A1, ZNF415, GCNT1, MRAS, TXNIP, SAMD9, LMAN1, TNFRSF10B, JAZF1, PGM2, CAND2, STK17A, LTBR, PSG6, MCTP2, KRT33A, SEMA3E, NECTIN3, LRRC8E, TMEM154, DUSP14, CMYA5, F11R, RSAD2, ZNF667, P2RY2, FBXO2, S100A16, CHST15, ARHGAP25, STAU2, SEMA5A, DBI, ZFP36L2, PKP2, P3H3, TGM1, SLC25A27, CDKN2B, CCL26, MTSS1, EFEMP1, TAP1, ZNF365, MITF, CTSB, S100A10, ADGRL2, C1orf21, NTN4, PDE4A, NAP1L1, DUSP22, ZNF219, MGAT3, MOSPD2, GSPT2, PTP4A2, TMPRSS3, ZNF347, PLEKHG4, MPZL3, SMPDL3A, ARSI, TRIM59, GJA1, ETV7, MORC4, DYNC1I2, RETREG1, DSC3, CDO1, FERMT2, TRIM38, NR1D2, HOXB3, CAV2, TRIM69, KCNK1, ARAP3, CEMIP, IER5, AVPI1, CLIC3, CASP1, GLRB, ME1, BST2, HERC6, ATP9A, MGST2, LAMB1, CDH1, BAG2, CPNE8, SQOR, ARHGAP29, PYCARD, SLFN11, SLC25A37, EFNB2, GAMT, NR3C1, AIFM2, ADM, H2AC25, BMERB1, TEKT4, SLC2A14, PARP12, SLC39A11, SH3BGRL, NEO1, NUDT11, VAV1, CBR3, PSG7, AREG, ZMYM4, SPRY2, OPN3, GLI2, PPIC, MYLIP, MAST4, SSH3, MLKL, ITGB6, DNAJC1, SP110, CCNG1, ATP5F1E, HOGA1, TPM1, KLF7, IL18, DBN1, RNF217, SPX, GSC, KTN1, NSUN7, RGS18, EXOSC6, ZFP82, CAST, CLGN, SC5D, POPDC3, ZSCAN18, RASSF9, ZNF773, MAGED4B, GALNT14, HMGA2, TST, NCOA7, TMEM125, ARHGEF5, EPS8, HTRA1, HLA-DRB1, KRT18, CTSH, ARID1B, STARD5, CDKN2A, FSD1, B2M, PLEKHO1, PRR15, RBM47, H2AC20, HENMT1, RASGEF1A, EID3, PHTF1, SYNGR2, OSBPL10, EPS8L2, NCF2, MIMS1, ZNF594, TOM1L2, BMAL2, AMIGO2, ANXA2, CCL28, OXTR, HLA-DRB3, CD109, ANXA4, ITGB8, KLHDC10, FJX1, HLA-C, TRPS1, TLR3, FST, HSPA1A, DCP1B, SPAG7, THBD, MYOM2, TTC7B, SUCO, OSBPL3, PSMB9, PLEKHH2, PLAAT3, TNFAIP2, ANKRD45, CARD16, ANKRD35, FAM199X, SAMD9L, P3H2, KHDC1, LMO4, EPB41L3, KYNU, FBXL7, CYP39A1, H2AC7, MAPK13, BTBD6, CAPN2, F3, ARHGEF3, DEFB1, IFIH1, SGMS2, OAS3, C11orf52, GALNT3, ANXA6, RNF43, SCHIP1, CAT, QPCT, ABCB1, RPS6KA6, NBEA, GNAZ, ITGA1, ZNF214, LRATD2, TMX4, ACP5, BCO2, CMTM7, KRT19, LAMA3, SMARCA2, ASAP2, CCDC74B, CBLB, DHRS3, DENND5A, GLT8D2, INPP1, LGALS8, H2AC11, NFIA, SULF2, RNF125, ADIRF, MATN2, ARRDC4, AP1S3, LRRFIP1, CDK17, PHLDB2, CDK6, ULBP2, B4GALT6, GLUL, GABRE, GALNT18, FGD4, AHNAK, ATXN2, LIMCH1, FAM241A, TMT1A, NPEPL1, THEMIS2, C3orf18, KCNS3, CARD10, ATP1B3, ELAPOR2, MAFB, PTDSS2, CPVL, NHERF1, PSD4, IFITM3, BIK, DNAAF4, CD14, H2AC14, NCKAP5, NDN, PHKB, BMP4, BMI1, SIPA1L2, S100A11, REEP2, ANKS3, ARHGAP23, SASH1, IFFO1, FAM110C, VAMP8, ADAMTS6, IPO5, H2AC15, ADI1, CKB, CD47, FAM171B, RPA4, LIX1L, LGALS1, C1orf226, TMSB15A, SNAI2, DENND2D, GPC6, UAP1, S100A6, SLIT2, PYDC1, MFAP2, RIPPLY2, CHADL, LGALS3, APOL1, ROBO1, MBP, EIF2AK2, ITPRID2, ARMCX3, IFI16, CRACDL, NPC2, ENKD1, PSG4, DOK6, LRRC61, MARVELD2, JAG1, AJUBA, GSDMD, LMNA, AP5M1, TMEM121, CD9, HLA-F, SECTM1, RBPMS2, CLDN1, IRF7, CCNYL1, OSTF1, FANCF, KRT23, PLS3, NIBAN1, NRP1, DYRK3, CDK2AP1, WNT4, SKAP2, AOPEP, GPRC5A, GET1, PLK2, USP15, METTL27, ARNT2, SACS, DDR1, SPRY4, SMAD3, TNFRSF10A, EMP3, CEP170, RTCA, MEGF6, PSMB8, STXBP5, RAPGEF2, MEIS1, HIBADH, TPD52L1, COPZ2, ETS2, PAG1, RIGI, SAV1, SLC49A4, SLC39A4, KLF6, DEMA1, PDLIM7, PLSCR1, PIK3IP1, YPEL3, IL1RAP, PRAG1, DUSP23, ANXA8L1, EDN1, TTC28, MAL2, CXADR, PDLIM1, CD24, SGK1, KCNK2, ITGA6, MYL9, HTR7, SGCG, RBM12, SULT1A1, PLEKHA1, GPC1, HLA-B, SH2B3, MX1, DNAJA4, DOK7, YRDC, MAP2K3, MAP7, TDRD7, MYO5B, FGFR1, TNS3, SNCA, SLPI, NAPRT, ZC4H2, RAB5IF, DDR2, SUSD5, FGF18, ARHGEF16, CTAGE4, ADGRA3, ADGRG6, H2AC17, IL11, EIF4EBP1, CMTM3, KCTD12, PAPSS2, B4GALT3, MR1, STAT4, LMO2, GPX1, ITGAV, HYLS1, COL8A2, CTNNAL1, SAMHD1, HLA-A, ST3GAL3, SLC44A3, RNF141, MAOA, PCSK1, ANXA3, TREX1, MAP3K12, DDX60, TBC1D2, BEX4, PERP, H2AJ, SDR42E1, DAXX, VIM, FBXO25, KIF1B, SLC2A5, TIMP1, CDC42EP2, HOXB4, CPT1C, ZNF71, LMO7, TCF4, FRAS1, FARP1, CAVIN2, APOL3, HLA-G, SNAPC2, ACOT8, RIN2, DDX43, STAMBPL1, CAMK2N1, LYPLAL1, DPYSL4, PARP9, OTUD1, KCNG1, LCMT2, ZSCAN16, EZR, TRIM14, MYOF, PLCB1, TMEM187, PBX1, PLAT, DENND11, ANXA1, NMI, NMNAT3, SEC23A, HOXB2, PODXL, PLEKHA6, EIF4E3, PAPSS1, AXL, PRSS23, CXXC1, C10orf67, NLGN1, STING1, LAMC2, PANK3, AADAC, ATP1B1, ABL2, ECI2, AP1M2, PSG9, EGFLAM, H2AC12, RTKN2, FBN1, HSPA2, H1-2, CCDC24, DNER, MAF, PKIB, SLC48A1, DZIP1, LIPH, IFITM2, HSPB1, CAPG, TEX28, MICAL2, GNB4, SETD6, NUDT7, KRT8, ESPNL, PNMA1, SHC1, EPB41L4A, KLF5, PTPN3, FAM25C, AHR, STEAP2, SH3D19, ITM2B, IFNGR1, KIAA0513, PTPN12, PSG1, KCNJ12, PSG8, P4HTM, B4GALT1, GCOM1, JAM3, DOCK7, F2RL1, H1-4, STAP2, C19orf33, CCDC125, EXOC3, RHOD, CBR1, SULT1A2, MAPDA, ETV5, DIPK1B, RGMB, ACOT4, CAMK2D, STAT1, FLRT2, GFPT2, MET, PCDHA11

Column: 12967_2020_2613_MOESM2_ESM.docx-0-Gene
Caption: real-time PCR machine (Corbett Robotics, Qiagen, Hilden, Germany). Primers were designed as previously shown [4**2**]  Additional file 2. Primers used for qPCR. All primers used for qPCR experiments performed in the study. The table includes a list of the genes primers were designed for, the perimers primer melting temperature (Tm), and the design of the forward and reverse primers
Genes (14): PARP14, IL18, NBEA, JAG1, PRR15, CASP1, RTKN2, PARP9, ANXA1, ANXA3, BMP4, ABCB1, MET, PTGER4
